Paper: PMC6756825
Gene lists read by software from the paper's tables and supplementary files (Rummagene). Names were converted to human gene symbols, whatever the organism studied; row order is not kept.

Column: jpr-12-2755.nxml--Gene
Caption: The mitochondrial gene MTCO2 had the highest mean coverage (>13,000×), followed by CNR2 (349×) (**Table S3**)  Coverage details for each geneABCB1ADORA1ADRB2ANKK1ATP1A2ATP1A3CACNA1BCACNG2CCNJLCD4CHRNA4CNR1CNR2COMTCREB1CYP19A1CYP2C19CYP2C9CYP2D6CYP3A4CYP3A5DDAH1DLDDNM2DRD2EPHX1ESR1ESR2FBXW7FKBP4FLOT1GCH1GDAP1GRIK4GRIN1GRIN2BGRM1GRM5HINT1HLA-BHTR1AHTR2AHTR2CIFI30IL10IL18IL1AIL1BIL2IL6KCNIP3KCNJ6KCNQ2KCNQ3KCNS1KIF5ALTAMAOAMAOBMAPK1MC1RMTCO2MYPNNGFNOTCH3NTRK1OPRD1OPRK1OPRM1OR5F1OXTOXTRP2RX3P2RX4P2RX7P2RY1PDHA2PMP22POLGPRRT2PTGS2RAMP1RHEBSCN10ASCN11ASCN1ASCN3ASCN9ASLC1A3SLC2A1SLC6A2SLC6A3SLC6A4TAGAPTBK1THTNFTNFRSF1ATPH2TRPA1TRPV1TRPV3TTRUGT2B15ZNF767P
Genes (104): P2RX3, ADORA1, PRRT2, SCN3A, CYP2D6, GDAP1, COMT, TRPV1, DRD2, CNR2, CYP3A5, KCNQ3, OPRM1, CYP19A1, TH, KIF5A, OPRK1, POLG, KCNIP3, IL10, DDAH1, TTR, CYP3A4, OR5F1, SCN9A, OXT, UGT2B15, P2RX7, ESR2, MAOB, MC1R, MT-CO2, ATP1A3, TRPV3, OXTR, IL18, NOTCH3, TNF, CD4, HTR2A, TBK1, KCNJ6, LTA, CNR1, DLD, PDHA2, HINT1, TPH2, KCNS1, HTR1A, ESR1, ADRB2, P2RY1, EPHX1, SLC2A1, HTR2C, CACNA1B, SCN1A, MYPN, ABCB1, CHRNA4, OPRD1, SLC6A2, CREB1, GRM5, RHEB, PTGS2, DNM2, CYP2C19, ATP1A2, KCNQ2, IL1A, CYP2C9, IL6, PMP22, TAGAP, SCN11A, SCN10A, MAPK1, HLA-B, GCH1, CACNG2, CCNJL, P2RX4, IFI30, RAMP1, SLC6A3, TRPA1, NTRK1, FBXW7, FLOT1, MAOA, GRIN1, SLC6A4, GRIN2B, GRM1, TNFRSF1A, GRIK4, IL1B, NGF, SLC1A3, ANKK1, FKBP4, IL2
